Paper: PMC7203449
Gene lists read by software from the paper's tables and supplementary files (Rummagene). Names were converted to human gene symbols, whatever the organism studied; row order is not kept.

Column: fbioe-08-00276.nxml--GENE_SYMBOL
Caption: 4 and 13 genes that were upregulated and downregulated, respectively, between the two groups (**Table 2**)  Significantly upregulated and downregulated DEGs between two groups from GSE30153 dataset are tabulatedUpregulating GenesEGR1DSECD1CGPM6AGPM6A*Downregulating GenesRRM2RRM2*TYMSCD38CAV1MIR7110ELL2SLC44A1SAR1BMAN1A1CHAC2ERAP1ARF4PDIA4
Genes (16): MAN1A1, DSE, TYMS, ELL2, CD1C, EGR1, ARF4, SLC44A1, RRM2, GPM6A, CAV1, PDIA4, ERAP1, CD38, CHAC2, SAR1B

Column: Table_1.docx-0-Gene_symbol
Caption: 2. The genes that were differentially expressed between the two groups are shown in **Supplementary Table S1**  Click here for additional data file
Genes (87): CD84, SIGLEC10, SORD, TPM1, RGP1, RRM2, ZNF35, KNL1, CD38, MGLL, GAS6, RPL15, TMEM273, ARMC2, JCHAIN, TLR10, AKT1, EFCAB13, ZNF747, VEGFA, MLIP, ST14, BRD3, ING1, PROX1, SNN, MRPL10, TRAF3IP2, FYN, MARCKS, USP32, MTMR3, RGS13, CYTIP, DSE, GNS, MIX23, RHOBTB3, UNC5B, CUL3, PAM, SAR1A, CD1C, TRIM2, ARHGAP35, EIF4EBP2, KIAA1143, BTBD2, MAN2B2, IL7, HNRNPLL, MOXD1, ZCCHC14, FKBP11, TYMS, SUB1, TOP1MT, LTBP3, PARP14, PRDX4, NDFIP2, GNG11, ERP44, NUFIP2, CCDC92, NEXMIF, EGR1, PMEPA1, ZBTB42, RAB1A, CD24, GAB1, AQP3, MFSD12, PATZ1, SLC43A2, SCARB2, ABHD15, GPM6A, RPA1, PTPN18, CARNS1, IGK, IKZF3, RPL35A, SHLD1, TIMM23B

Column: Table_1.docx-0-Gene_symbol_1
Caption: 2. The genes that were differentially expressed between the two groups are shown in **Supplementary Table S1**  Click here for additional data file
Genes (96): PPIB, ERLEC1, SIGLEC5, ZDHHC14, BMP6, IL6ST, RNF141, MAN1A2, TSN, PDK3, ACOX1, ZMAT3, SLC35F6, ABI2, TXNDC15, CAV1, HYCC1, CLMN, OVCA2, MAN1A1, SGPP2, SPATS2L, MAPK9, FCHO2, CHML, NT5DC1, ARF4, KIF13A, TFDP2, PTPN6, SSMEM1, MTFR1, DDAH2, TP53I13, BCOR, TNFSF9, FDFT1, TRAM1, NXPE3, SMDT1, ELL2, LPGAT1, SUMF1, SMG7, PRKCE, DCLRE1C, ZNF395, SRGN, CHEK1, GALNT2, POLA2, ITGAX, CREM, TCF3, GATAD2A, SMAGP, E2F7, PGS1, IFI27L1, SPIB, SLC25A51, SLC25A37, HADH, HIVEP2, WDFY4, ZNF559, LGALS14, SLC2A5, PDIA4, CUX1, YME1L1, OSBP, PHF19, LFNG, CDK6, SLC44A1, PTPRJ, MPEG1, FOXP1, E2F6, ARHGAP24, CHAC2, PRUNE1, CYTH4, CAMK2N1, SH3GLB1, STT3B, MRRF, CKAP2, RTL6, NCF4, SAR1B, ERAP1, PRKCB, SPECC1L, OSBPL10
